Source: Rummagene, which extracts columns of genes from supplementary tables. Genes are given as human symbols even where the study used another organism, and not in the table's order.

Genes (69): ABL1, ATP1A1, BAK1, BAX, BCLAF1, BIK, BNIP3, BNIP3L, CAD, CCNA1, CCT3, CCT5, CD44, CDK1, CDKN1B, CITED1, CNP, CREBBP, CTBP1, CXADR, DDX6, DOCK5, ELAVL1, EMD, EP300, EP400, FAS, FN1, GPX8, GZMB, HDAC1, HNRNPUL1, IGF2BP1, ITGA3, ITGB1, KAT2A, KPNA2, MAD2L2, MDM4, NFIC, NPM1, PDGFRB, PDLIM4, PML, POU2F1, PPM1A, PRKAR2A, PSMC5, RAB18, RACK1, RAN, RARB, RB1, RBL1, RBL2, SCARB2, SET, SMAD1, SMAD2, SMAD3, SRCAP, STAT1, TAF1, TAF4, TBP, TP53, TRRAP, VAPA, ZMYND11
Column: rstb20190575supp1.xlsx-S1-LT-VIPs_also_in_VirHostNet-ADV
Caption: Table S1. Description of VIPs

Genes (14): CALCOCO2, CEP55, GFAP, HNRNPK, IKZF1, KLC4, MRFAP1L1, PDK2, RBM12B, SRSF3, TTC7B, VIM, WWP1, ZBTB43
Column: rstb20190575supp1.xlsx-S1-LT-VIPs_also_in_VirHostNet-CHIKV
Caption: Table S1. Description of VIPs

Genes (29): ACE2, ALB, ATP6V1G1, BCL2, BCL2A1, BCL2L1, BCL2L2-PABPN1, CAMLG, CAV1, CHEK2, EIF4B, ENO1, FKBP1A, HNRNPA1, IKBKB, LCP1, MCL1, MNAT1, PFDN5, PPIA, PPIG, PPIH, PTGS2, SERPING1, SGTA, SUMO1, TERF1, UBE2I, XPA
Column: rstb20190575supp1.xlsx-S1-LT-VIPs_also_in_VirHostNet-Coronaviruses
Caption: Table S1. Description of VIPs

Genes (11): ATP6V1E1, CD209, CLU, HNRNPC, KPNB1, NRBP1, SSB, STAT2, STAT3, UBE2I, XPO1
Column: rstb20190575supp1.xlsx-S1-LT-VIPs_also_in_VirHostNet-DENV
Caption: Table S1. Description of VIPs

Genes (49): AIFM1, ANP32A, ANP32B, ATP1A1, BAG2, CAD, CCT5, CHD4, DDB1, DNAJA1, DYNLL1, EEF1A1, EMD, FUS, GNB2, H2BC26, HNRNPA1, HNRNPA2B1, HNRNPAB, HNRNPH1, HNRNPH2, HNRNPK, HNRNPU, HSP90AB1, HSPA8, KPNA1, KPNA5, KPNA6, KPNB1, LMNB1, NEDD4, NUP153, PCNA, PHB1, RAB7A, RCN2, RPL12, RPN1, RPN2, RPS27, RPS3, SEC24C, SLC1A5, SLC25A5, SMARCA4, SMARCE1, TRIM28, TUFM, VDAC1
Column: rstb20190575supp1.xlsx-S1-LT-VIPs_also_in_VirHostNet-EBOV
Caption: Table S1. Description of VIPs

Genes (241): A2M, ABCA1, ACBD3, ADAM10, AHR, AIFM1, ANXA5, ANXA6, AP3B1, ATP1A1, ATRX, AXL, BAG2, BAG3, BAX, BIK, C1QBP, CAD, CALCOCO2, CALR, CAND1, CANX, CAPN1, CAVIN1, CBX5, CCNA2, CCND1, CCNE1, CCT3, CCT5, CD44, CDK1, CDKN1A, CLU, CNP, COPA, COPB2, CREBBP, CTBP1, DARS1, DDX17, DDX20, DDX5, DDX6, DGAT1, DHX9, DLG1, DNAJA1, DNAJB1, DNAJB6, EBNA1BP2, EGFR, EMD, EP300, EPHB2, EPHB4, EPN1, EPRS1, ERBB2, ERC1, ESRRA, FAS, FASN, FHL2, FKBP1A, FN1, GALNT1, GAS6, GBF1, GPX8, GRN, HACD3, HAX1, HDAC1, HNRNPA1, HNRNPA2B1, HNRNPAB, HNRNPK, HNRNPM, HNRNPU, HSP90AA1, HSP90AB1, HSPA4, HSPA5, HSPA8, HSPB1, HSPD1, IARS1, ICAM1, IGF2BP1, IL10RA, IL6ST, ILF3, IPO5, IRF7, ISG15, ITCH, ITGB1, JAK1, KHDRBS1, KPNA1, KPNA2, KPNA6, KPNB1, LAMP1, LDLR, LGALS9, LRPPRC, MAP4, MAVS, MDFIC, MDM2, MKRN1, NACA, NECTIN2, NEDD4, NONO, NOTCH1, NOTCH3, NUCLEOLIN, ORC2, PCBP1, PCBP2, PCNA, PDCD6IP, PDGFRB, PDIA3, PDIA4, PDLIM4, PFDN2, PHB1, PHB2, PIAS1, PIAS2, PLSCR1, PPM1A, PPP1CA, PPP2R1A, PPP2R2A, PPP6R3, PRKACA, PRMT1, PRMT5, PSMA3, PSMA4, PSMA7, PSMB2, PSMB4, PSMB5, PSMB6, PSMC1, PSMC3, PSMC5, PSMC6, PSMD2, PSMD4, PSME3, PTMA, PVR, PXN, QARS1, RAB18, RABAC1, RACK1, RAD50, RANBP2, RARA, RBPJ, RCN1, RCN2, RELA, RIPK1, RMDN3, RPL12, RPL18, RPN2, RPS13, RPS16, RPS23, RPS27, RPS3A, RPS5, RPS6, RPS6KA3, RPS8, RUVBL2, S100A10, SCARB2, SDCBP, SEC13, SEC61A1, SET, SF3B2, SFPQ, SH3KBP1, SLC20A1, SLC25A5, SLC3A2, SMARCB1, SND1, SNRNP200, SNRPA, SNX17, SP100, SRPK1, SRPK2, SRRM2, SRSF1, STAU1, SUMO1, SUMO3, SYK, SYNCRIP, TAB1, TAF4, TAF6, TAFAZZIN, TERF2, TFRC, TGFB1I1, TNKS, TNKS2, TNPO1, TRAF1, TRAF3, TRIM28, TYK2, UBE2I, UBR4, UBR5, UCKL1, USP7, VAPA, VRK2, WAPL, WWP1, WWP2, XPO1, XRCC5, ZMYND11, ZYX
Column: rstb20190575supp1.xlsx-S1-LT-VIPs_also_in_VirHostNet-EBV
Caption: Table S1. Description of VIPs

Genes (37): AIP, AOC1, APOBEC3F, ATF3, CEBPB, COPS3, COPS4, COPS5, CREB1, CREM, DDB1, DDIT3, DNAJB1, E4F1, GNB5, GTF2B, HIF1A, HPN, HSPA4, HSPA5, HSPA8, HSPD1, JPH4, KPNA2, KPNB1, LAMTOR5, NACA, NCOA6, PIN1, PPP2CA, PSMA7, PSMC1, PSMC3, RXRA, S100A10, SKP2, VDAC3
Column: rstb20190575supp1.xlsx-S1-LT-VIPs_also_in_VirHostNet-HBV
Caption: Table S1. Description of VIPs

Genes (60): ANKRD17, ATP1B1, ATRX, BAX, BCLAF1, BICD1, BUB3, CANX, CASP8, CCR4, CCR7, CD14, CD200R1, CHAF1A, CSNK2A1, CX3CL1, DERL1, DNAJB6, DYNLL1, ELK1, GADD45A, GATA2, HDAC3, HNRNPH2, HSPA5, IL10RA, IRS4, KPNA1, KPNA3, MCM3, MPO, MTA2, NAA10, PDGFRA, PDX1, PML, PSMD4, PYHIN1, RAB11FIP4, RAB27A, RIPK1, RIPK3, RPL17, RPN1, RPN2, RPS27, SATB1, SMARCB1, SNAPIN, SP100, STAT2, SUPT6H, SUZ12, TAF12, TRAF6, TRIM23, TSC1, TSC2, UBR5, ZMYND11
Column: rstb20190575supp1.xlsx-S1-LT-VIPs_also_in_VirHostNet-HCMV
Caption: Table S1. Description of VIPs

Genes (146): ACTN1, AKT1, APOA1, APOA2, APOB, ARAP1, ATF6, ATF6B, BAX, BCKDK, BIN1, C1QBP, CALCOCO2, CALR, CANX, CASP8, CCDC86, CCNH, CD209, CD81, CDK1, CDK6, CDKN1A, CEP85, CIDEB, CLEC4M, CRABP1, CREB3, CREBBP, CSK, DDX3X, DDX5, DICER1, EEF1A1, EFEMP1, EIF2AK2, EIF2AK3, EIF4A2, EIF4ENIF1, ELAVL1, ENO1, EP300, ERC1, ERLIN1, FADD, FAS, FBXL20, FYN, GAB1, GBP2, GOLGA2, GPS2, GRB2, GSK3A, GSK3B, HACD3, HCK, HNRNPA1, HNRNPA2B1, HNRNPH1, HNRNPH2, HNRNPK, HSP90AA1, HSPA5, HSPD1, ICAM3, IKBKB, IPO5, IRS4, ITGAL, JAK1, JAK2, KPNA1, KRT18, LCK, LTBR, LTF, MACROH2A1, MAPK12, MAVS, MCL1, MOB1A, MYD88, NAP1L1, NAP1L2, NPM1, NUCLEOLIN, OAS1, PCNX4, PDPK1, PFDN2, PFDN5, PIK3CB, PITX1, PKM, PKN2, PLP2, PML, PPARA, PPIA, PPIB, PPP1R13L, PRDX1, PRMT1, PTBP2, PTPA, RAB5A, RAF1, RASAL2, RSF1, RXRA, SCARB1, SDC2, SEPTIN6, SERPING1, SLC25A5, SMAD3, SMURF2, SMYD3, SORBS2, SRC, SRCAP, SSB, STAT1, STAT3, STMN1, SUMO2, TAF11, TBC1D20, TBK1, TBP, TGFBR1, TICAM1, TNFRSF1A, TP53, TP73, TRADD, TRAF2, TSN, TXNDC11, UBQLN1, USP19, VAPA, VAPB, VIM, YY1
Column: rstb20190575supp1.xlsx-S1-LT-VIPs_also_in_VirHostNet-HCV
Caption: Table S1. Description of VIPs

Genes (374): A2M, ABCE1, ACBD3, ACOT8, ACTB, ACTN1, ADAR, AFF4, AGFG1, AHCYL1, AIMP1, AIMP2, AKAP9, ANAPC1, ANAPC2, ANKRD17, ANP32A, ANP32B, ANXA2, AP1B1, AP1M1, AP2A1, AP2B1, AP2M1, AP3D1, APEX1, APOBEC3B, APOBEC3F, APOH, ARF1, ATP6V1H, BANF1, BCAP31, BCL11B, BCL2, BTRC, C1QBP, CALM1, CALR, CANX, CAPN1, CAPRIN1, CARM1, CAV1, CCNA1, CCNA2, CCND3, CCNH, CCNO, CCNT1, CCNT2, CD247, CD4, CD74, CD80, CD86, CDC25C, CDC6, CDK1, CDK2, CDK4, CDK7, CDK9, CDKN1B, CEBPB, COPS2, COPS3, COPS4, COPS5, COPS6, CPSF6, CREBBP, CSNK2A1, CSNK2A2, CSTF2, CTDP1, CUL1, CUL2, CUL4A, CUL5, CXCR4, DARS1, DCAF1, DDB1, DDIT3, DDX1, DDX17, DDX20, DDX24, DDX3X, DDX47, DDX5, DDX6, DES, DHX9, DLG1, DNAJB1, DNAJB11, E2F4, EED, EEF1A1, EEF1D, EFEMP1, EGR1, EGR2, EGR3, EIF2AK2, EIF3A, EIF3B, EIF3C, EIF3D, EIF3E, EIF3H, EIF3L, EIF3M, EIF4G1, EIF5A, EIF5B, ELOC, EP300, EPRS1, ERCC2, ERCC3, EWSR1, EXOC4, FBXO3, FBXW11, FKBP4, FN1, FURIN, FUS, FYN, G3BP1, G3BP2, GAPDH, GATA1, GATA3, GEMIN2, GLI2, GNAO1, GOLGA1, GPS2, GRB2, GRN, GTF2B, GTF2E1, GTF2E2, GTF2F1, GTF2F2, GTF2H1, GTF2H3, H2BC26, HACD3, HARS2, HAX1, HCK, HDAC3, HERC2, HMGA1, HNRNPA1, HNRNPA2B1, HNRNPAB, HNRNPC, HNRNPH1, HNRNPH2, HNRNPM, HNRNPU, HSPA5, HSPA8, HSPD1, HTATIP2, HTATSF1, IARS1, IFNG, IL1B, ILF2, ILF3, IPO4, IPO7, ITCH, ITGA3, ITGA4, ITGAL, ITGAV, ITGB2, ITGB4, ITGB5, IVNS1ABP, KARS1, KAT2A, KAT5, KCNK3, KDR, KHDRBS1, KIF22, KIF4A, KPNA1, KPNA2, KPNA4, KPNA6, KPNB1, LARP7, LCK, LDLR, LMAN1, LMNA, LRP1, LRPPRC, MAP3K5, MAPK1, MAPK3, MATR3, MCL1, MCM4, MCM7, MDFIC, MDM2, MMP1, MSH2, MSN, NAP1L1, NCOA1, NCOA2, NCOA3, NDRG1, NDRG2, NEDD4, NFAT5, NFATC2, NFKB1, NMT1, NMT2, NOLC1, NONO, NPM1, NR2F1, NR3C1, NUP42, PABPC1, PACS1, PAK1, PAK2, PARP1, PARP4, PCNA, PDCD6IP, PDIA3, PDIA4, PHB1, PHB2, PHKA1, PHKA2, PHKB, PIK3R1, PLS1, PLS3, PLSCR1, POLD1, POLR2A, PPIB, PPIC, PPP2R2A, PPP6C, PRKCA, PRKCQ, PRMT1, PRMT6, PRP4K, PSIP1, PSMA4, PSMA7, PSMB10, PSMB2, PSMB4, PSMB5, PSMB6, PSMC3, PSMC5, PSME3, PTK2, PTMA, PURA, QARS1, RABAC1, RACK1, RAD18, RAD23A, RAF1, RAN, RANBP2, RBL2, RBM15, RCN1, RCN2, RECQL, RNF216, RNGTT, RPL17, RPL24, RPL6, RPN1, RPS23, RPS3A, RPS5, RPS6, RPSA, RTN3, RTRAF, SART3, SDCBP, SEC61A1, SERPING1, SFPQ, SGTA, SIRT1, SKP1, SMAD3, SMAD4, SMARCA2, SMARCB1, SMU1, SMUG1, SNRNP200, SNRNP70, SNRPE, SNRPF, SP1, SQSTM1, SRC, SRRM2, SRSF9, SSB, STAT1, STAU1, STIP1, SUB1, SYNCRIP, TAB2, TAF1, TBL1XR1, TBP, TCERG1, TCF7L2, THBS1, THRA, TLN1, TLN2, TNIP1, TNPO1, TOMM40, TP53, TP73, TSG101, UBB, UBC, UBR4, UNG, USP11, VAPA, VAV1, VAV2, VBP1, VCL, VCP, VDAC1, VDAC3, VIM, XPO1, XPO5, YBX1, YWHAB, YWHAG, YWHAZ, ZBTB7A
Column: rstb20190575supp1.xlsx-S1-LT-VIPs_also_in_VirHostNet-HIV
Caption: Table S1. Description of VIPs

Genes (230): ABCA1, ACBD3, ACTC1, ADAM10, AHNAK, AIFM1, AP2A1, AP2B1, AP2M1, APOB, ARHGAP35, ATP1A1, AXL, BAG2, BAG3, BAK1, BCAP31, BIRC7, BRCA1, BRD4, CALR, CANX, CAV1, CAVIN1, CCNA1, CCNA2, CCND3, CCNE1, CCNE2, CD2BP2, CD44, CDK1, CDK2, CDK4, CDK5, CDKN1A, CDKN1B, CEBPB, CHD4, CHRNA5, CLU, CNP, COPA, COPB2, CREBBP, CSF1R, CSNK2A1, CUL1, DAB2, DDX11, DERL1, DLG1, DLG4, DNAJA1, E2F1, E2F2, E2F3, E2F4, E2F5, EGFR, ELANE, ELOC, EMD, EP300, ERBB2, ERLIN1, FADD, FAS, FASN, FBLN1, FCN1, FHL2, FOS, FOXK1, FOXM1, GALNT1, GAS6, GIPC1, GOPC, GOT1, GPS2, GPX8, GTF2B, H1-0, HACD3, HAX1, HDAC1, HDAC2, HERC2, HSP90AA1, HSPA8, IGFBP3, IL18R1, IPO5, IRF1, IRF3, ITGB1, JAK1, JUN, JUNB, JUND, KBTBD4, KPNA1, KPNA2, KPNA3, KPNA4, KPNB1, LARP7, LRPPRC, LTAP1, MAGI1, MAML1, MAN2B1, MAP3K11, MAP4, MAVS, MCM3, MCM5, MCM7, MFGE8, MOB4, MRPS23, MTA2, MYC, MYCN, NAP1L1, NFX1, NOLC1, NR1H4, NUP153, P2RX5, PATZ1, PCDH1, PCNA, PDGFRB, PDIA3, PHB2, PIAS1, PIAS2, PKM, PKN1, PLIN3, POLA1, POMP, PPP2CA, PPP2R1A, PPP2R2A, PSMA4, PSMB2, PSMB4, PSMC1, PSMC3, PSMC5, PSMC6, PSMD4, PSTPIP1, PTPN3, PXN, RAB18, RABAC1, RAN, RANBP2, RB1, RBL1, RBL2, RCN2, RMDN3, RNF31, RPA1, RPN2, RPS13, RPS27, RUFY3, RUVBL2, SAMHD1, SCRIB, SEC61A1, SERPINB1, SERPINF1, SERTAD1, SHC1, SIPA1L1, SIVA1, SKP2, SLC1A5, SLC30A1, SLC3A2, SMAD3, SMARCB1, SNW1, SRPK1, SRRM2, STAU1, SUMO1, SUMO2, TAF1, TAF11, TAF12, TAF2, TAF4, TAF6, TAF7, TBP, TFDP1, TFDP2, TFRC, TGM2, TINAGL1, TNFRSF10A, TNPO1, TOP1, TOPBP1, TP53, TP73, TSC2, TUFM, TYK2, UBE2I, UBE3A, UBR4, UBR5, UCK2, USP11, VAPA, VAPB, VPS35, XRCC1, XRCC4, ZER1, ZYX
Column: rstb20190575supp1.xlsx-S1-LT-VIPs_also_in_VirHostNet-HPV
Caption: Table S1. Description of VIPs

Genes (116): ACOT8, AHCYL1, B2M, BAG2, BECN1, BMAL1, C1QBP, CBL, CCND3, CCT3, CDC37, CDK8, CDR2, CHD3, CKB, DDX21, DDX42, DDX6, DHX9, DYNLT3, EEF1A1, EEF1D, EIF4A2, EIF4H, EMD, ENO1, EXT1, GAPDH, H2BC26, HDAC2, HDAC4, HDAC5, HDAC9, HNRNPA1, HNRNPH1, HNRNPH2, HNRNPK, HNRNPU, HNRNPUL1, HSP90AA1, HSP90AB1, HSPBP1, HSPD1, IGF2BP1, IRF1, IRS4, KIF1A, KRT18, LMNA, MAPRE3, MCM2, MCRS1, MED8, MEIS2, MOV10, MRE11, MSH2, NAP1L1, NECTIN1, NEDD4, NFKBIA, NOP53, NPM1, NUCLEOLIN, PABPC1, PARP1, PCMT1, PCNA, PHB2, PLSCR1, POLA1, POU2AF1, PPIA, PPP1CA, PPP3CC, PRDX1, RPL11, RPL12, RPL17, RPL18, RPL18A, RPL24, RPL4, RPL6, RPS10, RPS13, RPS16, RPS19, RPS23, RPS27, RPS3, RPS3A, RPS5, RPS6, RPS8, RPSA, SH3KBP1, SLC25A5, SMARCA5, SMARCC1, SMARCE1, SRPK1, SRSF3, SRSF4, SRSF5, SRSF6, STAU1, SYNCRIP, TBK1, TP53, TSPOAP1, USP7, WRN, XRCC4, XRCC6, YBX1
Column: rstb20190575supp1.xlsx-S1-LT-VIPs_also_in_VirHostNet-HSV
Caption: Table S1. Description of VIPs

Genes (56): ANXA6, AP1M1, AP2M1, ATF2, ATF4, BCL6, CALR, CARM1, CCND2, CCND3, CD81, CD82, CDC42, CDK16, CDK2, CDK4, CDK6, CEBPB, CHEK1, CHEK2, CREB1, CREBBP, DLG1, DLGAP5, ETV4, FANCG, GSN, GTF2A1, HDAC1, KRT4, MBD2, MEIS2, NEDD4, NEDD9, NRF1, PAK3, RAC1, RAD51, RAG2, RASA2, RHOA, RPL6, SMARCA4, SMARCC1, SMARCE1, SNTB1, SP1, SRRM2, TARBP2, TOP1, TSG101, WWP1, WWP2, XPO1, YWHAB, YWHAZ
Column: rstb20190575supp1.xlsx-S1-LT-VIPs_also_in_VirHostNet-HTLV
Caption: Table S1. Description of VIPs

Genes (414): ABCE1, ACAP2, ACTB, ACTC1, ACTN1, ACTN4, ADAR, AFF4, AHNAK, AHSA1, AIFM1, AIMP1, AIMP2, ALB, ALDOA, ANP32B, ANXA1, ANXA2, ANXA5, ANXA6, AP2B1, AP2M1, ARF1, ARF4, ATP1A1, ATP6V1H, BAG2, BAG3, BANF1, BCAP31, BCLAF1, BUB3, C1QA, C1QBP, CAD, CALD1, CALM1, CALR, CAND1, CANX, CAPRIN1, CAV1, CAVIN1, CCDC88C, CCT3, CCT5, CDC37, CDC42, CDK1, CDK13, CES1, CHAF1A, CHD3, CHD4, CKB, COPA, COPB2, COPS2, COPS3, COPS4, COPS5, COPS6, CPSF4, CPSF6, CRK, CRKL, CRYAB, CTBP1, CTNNB1, CUL4A, DARS1, DCUN1D4, DDB1, DDX1, DDX17, DDX20, DDX21, DDX24, DDX3X, DDX47, DDX5, DDX54, DDX6, DEK, DHX15, DHX36, DHX9, DNAJA1, DNAJB1, DNAJB11, DNAJB13, DNAJB6, DNAJC10, DNMT1, DYNLL1, DYRK1A, EEF1A1, EEF1D, EEF1G, EEF2, EGFR, EID1, EIF2AK2, EIF2B3, EIF3A, EIF3B, EIF3C, EIF3D, EIF3E, EIF3H, EIF3L, EIF3M, EIF4A1, EIF4B, EIF4E, EIF4G1, EIF5A, EIF5B, ELAVL1, EMD, ENO1, EPHA2, EPRS1, ETF1, EZR, FANCG, FASN, FDPS, FUS, G3BP1, G3BP2, GAPDH, GARS1, GBF1, GEMIN5, GLUL, GNB2, GPX8, H1-0, H2BC26, HACD3, HEXIM1, HLTF, HMGA1, HMGB1, HNRNPA1, HNRNPA2B1, HNRNPAB, HNRNPC, HNRNPH1, HNRNPH2, HNRNPK, HNRNPM, HNRNPU, HNRNPUL1, HSP90AA1, HSP90AB1, HSPA4, HSPA5, HSPA8, HSPA9, HSPB1, HSPBP1, HSPD1, HTATSF1, IARS1, IGF2BP1, ILF2, ILF3, IPO4, IPO5, IPO7, IRS4, ITGA3, ITGB1, IVNS1ABP, JAK1, KARS1, KCTD5, KHDRBS1, KHSRP, KPNA1, KPNA2, KPNA3, KPNA4, KPNA5, KPNA6, KPNB1, KRT18, KRT7, LARP7, LGALS1, LGALS3, LMNA, LMNB1, LRP1, LRPPRC, MAGOH, MAP1B, MAP4, MAPKAPK2, MATR3, MCM2, MCM3, MCM4, MCM5, MCM7, MNAT1, MOV10, MRPS23, MSN, MT2A, MTA2, MTDH, MVP, NACA, NAP1L1, NCBP1, NCOA7, NFIA, NKRF, NMI, NONO, NPM1, NUCLEOLIN, NUP153, NUP205, NUP54, NUP62, NXF1, NXT1, OGT, PA2G4, PABPC1, PARP1, PCBP1, PCBP2, PCNA, PDIA3, PDIA4, PFN1, PHB1, PHB2, PIK3CB, PIK3R1, PIK3R2, PKM, PLIN3, POLR2A, PPIA, PPIB, PPIH, PPP1CA, PPP1CC, PPP2CA, PPP2R1A, PPP2R1B, PPP2R2A, PPP6C, PPP6R3, PRDX1, PRKACA, PRKRA, PRMT5, PSIP1, PSMA4, PSMA7, PSMB2, PSMB6, PSMC1, PSMC3, PSMC5, PSMC6, PSMD2, PSMD4, PSME3, PTMA, PURA, PVR, PYM1, QARS1, RAB11A, RAB18, RAB5A, RAC1, RACK1, RAE1, RAN, RBBP8, RBM3, RCC1, RCN1, RCN2, RDX, RFC1, RIGI, RPL11, RPL12, RPL17, RPL18, RPL18A, RPL24, RPL4, RPL6, RPN1, RPN2, RPS10, RPS13, RPS14, RPS16, RPS19, RPS23, RPS27, RPS3, RPS3A, RPS5, RPS6, RPS8, RPSA, RTRAF, RUVBL2, S100A10, S100A8, S100A9, SAE1, SAMHD1, SAP18, SART3, SCYL2, SEC61A1, SF3B2, SFPQ, SGTA, SKP1, SLC25A5, SLC3A2, SMARCA4, SMARCA5, SMARCC1, SMU1, SMURF2, SND1, SNRNP200, SNRNP70, SNRPA, SNRPD1, SNRPE, SNRPF, SNW1, SQSTM1, SRP72, SRPK1, SRPK2, SRRM2, SRSF1, SRSF2, SRSF3, SRSF4, SRSF5, SRSF6, SRSF7, SRSF9, SSB, SSRP1, STAT1, STAU1, STAU2, STIP1, STK38, STK38L, STRN, SUB1, SYNCRIP, TAF6, TARBP1, TARDBP, TFRC, TJP1, TLN1, TNPO1, TNPO3, TOMM40, TOP1, TP53, TRIM25, TRIM28, TRIM5, TSC1, TUFM, UBR4, UBR5, UBTF, UCK2, UNG, USP10, USP15, VBP1, VCP, VDAC1, VIM, VPS28, WAPL, XPO1, XPO5, XRCC5, XRCC6, YBX1, YWHAB, YWHAG, YWHAQ, YWHAZ, ZAP70, ZCCHC17, ZNF74
Column: rstb20190575supp1.xlsx-S1-LT-VIPs_also_in_VirHostNet-IAV
Caption: Table S1. Description of VIPs

Genes (137): ADAR, ASF1B, ATF2, ATP1B1, ATP6V0D1, ATP6V1H, BCLAF1, BRD4, CALR, CAND1, CANX, CARM1, CCDC86, CDC27, CDC37, CDK2, CDK3, CDK5, CDK5RAP3, CDK6, CDKN1B, CENPU, CHD3, CHEK1, CHUK, COPS5, CPSF3, CPSF6, CREBBP, CRK, CTBP1, CTBP2, CUL3, DHX29, DNAJB11, DNMT1, DUT, EIF2A, EIF3M, EP300, ERCC2, FIP1L1, FOXK1, GPX8, GRB2, HAX1, HERC2, HIF1A, HLTF, HNRNPU, IDE, IKBKB, IL6ST, IRF3, IRF7, KCTD5, KDM3A, KHDRBS1, KPNA1, KPNA2, KPNA3, KPNA4, KPNA5, KPNA6, LMAN1, MAP2K7, MAPK1, MAPK3, MECP2, MNDA, MSH2, MYCBP2, NCOA2, NEURL4, NPM1, NUCLEOLIN, NUP214, NUP42, NUP62, NUP98, PCNA, PDIA3, PDIA4, PHB2, POLR2A, POLR2J, PPP1CA, PPP1CC, PPP2R2A, PRKACA, PRMT1, PRMT6, PRPF4, PTPN11, PYM1, RAB7A, RAE1, RANBP9, RB1, RBL1, RCN1, RCN2, RECQL, RNF31, RPA1, RPA2, RPS6KA3, RRM1, SART3, SDC2, SENP3, SIAH1, SNAP29, SNX9, STAT3, STAT5A, SUN2, TAOK3, TBP, TFCP2, TGFBR1, TJP2, TNPO3, TOMM40, TRAF2, TXNDC11, UBN1, UBP1, UNG, USP10, USP7, WWP1, WWP2, XPC, XRCC1, ZCCHC17, ZER1
Column: rstb20190575supp1.xlsx-S1-LT-VIPs_also_in_VirHostNet-KSHV
Caption: Table S1. Description of VIPs

Genes (47): BAG2, BAG3, CD44, CDK2, CNBP, CNP, DDX6, DNAJA1, DNAJB1, E2F3, E2F4, EGLN1, EIF4G1, FAM111A, FASN, FBXW7, FN1, HSPA4, HSPBP1, ISG15, ITSN1, JAK1, KPNA2, KPNA3, KPNA4, MAP4, PAF1, PPP2R1A, PSMA4, PSMC6, PSMD4, PXN, RB1, RBL1, RBL2, RPS5, SAMHD1, STAT1, STRN, TAOK3, TFDP1, TGFB1I1, TP53, TRIM22, USP7, VAPA, ZC3H18
Column: rstb20190575supp1.xlsx-S1-LT-VIPs_also_in_VirHostNet-SV40
Caption: Table S1. Description of VIPs

Genes (77): ACAP2, ADAR, ATP1A1, BAD, BAK1, BAX, BBC3, BCL2L11, BID, CALM1, CCL1, CCL17, CCL25, CCL26, CD2BP2, CDC37, CDR2, CHUK, CKB, CRYAB, CX3CL1, CXCL3, DDX19B, DDX3X, DHX9, EEF1A1, EIF2AK2, ENO1, ERLIN1, HNRNPA1, HNRNPA2B1, HNRNPAB, HNRNPC, HNRNPK, HNRNPU, HSP90AB1, HSPA5, IKBKB, ILF2, ILF3, IRAK2, IRS4, JUN, KHDRBS1, KIF2C, KLC1, KPNA2, KRT4, MYD88, NCK1, PDCD6IP, PF4, PIK3CB, PIK3R1, PIK3R2, PLSCR4, PMAIP1, PPBP, SARNP, SKP1, SLC25A5, SMAD1, STAT1, SYNCRIP, TANK, TBK1, TICAM1, TIRAP, TLR4, TMED7, TNNI2, TPD52, TRAF6, UBE2L6, UNG, VCPIP1, YBX1
Column: rstb20190575supp1.xlsx-S1-LT-VIPs_also_in_VirHostNet-VACV
Caption: Table S1. Description of VIPs

Genes (9): ALB, CD209, CFH, COP1, COPS5, HSP90AA1, KPNA1, PPIA, SET
Column: rstb20190575supp1.xlsx-S1-LT-VIPs_also_in_VirHostNet-WNV
Caption: Table S1. Description of VIPs

Paper: PMC7702803 (part 3 of 3)
